Paper: PMC6596300
Source: Rummagene, which extracts columns of genes from supplementary tables. Genes are given as human symbols even where the study used another organism, and not in the table's order.

Column: v1.xml-Table_1-Name
Genes (10): RECQL4, PHIP, BRPF3, DTD1, XRCC5, GRWD1, KAT7, HOXC13, LMO2, LRWD1
